Paper: PMC5950031
Source: Rummagene, which extracts columns of genes from supplementary tables. Genes are given as human symbols even where the study used another organism, and not in the table's order.

Column: ol-15-06-8319.nxml--Gene
Caption: 118 genes were significantly downregulated (P<0.00001, fold-change >6). Representative differential genes are presented in **Table I**  Major differential genesSPRR2ASPRR2ETGM3SCGB1D2KLK13NCCRP1AKR1B10KLK12MSLNRPTN
Genes (10): AKR1B10, KLK12, KLK13, MSLN, NCCRP1, RPTN, SCGB1D2, SPRR2A, SPRR2E, TGM3
